Gene lists read by software from the paper's tables and supplementary files (Rummagene). Names were converted to human gene symbols, whatever the organism studied; row order is not kept.

Genes (33): SMAD4, NFATC2, TERT, ITPA, GNAS, DNAH2, TRAF3, MAP2K1, WT1, SF1, FLT3, CEBPA, BCORL1, PRPS1, NRAS, ROBO1, ATM, SPI1, IDH1, CXCR4, ALK, RRM2B, PCLO, DARS1, KIT, PLCG2, ELANE, CD28, MSH6, STAT5A, MECOM, CRLF2, CACNA1G
Column: DataSheet_1.docx-0-ABCB1
Caption: We designed a panel of 236 known and potential driver genes for TRS (**Supplementary Table 1**)  Click here for additional data file

Genes (33): NSD2, PNPLA3, KMT2A, SF3B1, STAT5B, PDGFRA, JAK1, TET2, DNM2, ROBO2, FOXO1, EP300, RUNX1, CSF3R, PTEN, CALR, ATRX, MTHFR, TRIM24, BIRC3, NFKBIA, MAP3K7, CYBA, GSTM1, EZH2, AMER1, CD58, XPO1, SRCAP, DCTD, CECR2, IDH2, SMC1A
Column: DataSheet_1.docx-0-ABCC3
Caption: We designed a panel of 236 known and potential driver genes for TRS (**Supplementary Table 1**)  Click here for additional data file

Genes (33): ANKRD26, CARD11, TENT5C, SMC3, PTPN11, PDGFRB, ROBO3, CSMD1, DNMT3A, CEP72, GATA1, SRP72, MTRR, U2AF1, NT5C2, EPOR, GSTP1, TNF, POT1, KMT2C, XRCC5, STAT6, BLM, MAPK1, CD79A, SH2B3, CYP2B6, DDX41, JAK2, NFKBIE, B2M, IKZF1, SAMHD1
Column: DataSheet_1.docx-0-ABCG2
Caption: We designed a panel of 236 known and potential driver genes for TRS (**Supplementary Table 1**)  Click here for additional data file

Genes (33): SOCS1, DOK5, CHD2, PHF6, SRSF2, MYC, MED12, JAK3, BMP7, CTCF, ZMYM3, RPL10, DHX15, BCL11B, CD79B, NTRK1, CBL, NOTCH1, ERCC1, KMT2D, SLC22A1, FAT1, ARID1B, PPM1D, GATA2, RAD21, UGT1A1, SBDS, HAX1, STIM1, IL2RB, CYP2C19, TNFAIP3
Column: DataSheet_1.docx-0-ABL1
Caption: We designed a panel of 236 known and potential driver genes for TRS (**Supplementary Table 1**)  Click here for additional data file

Genes (33): PRKDC, ZRSR2, RPS15, LRTM3, SUZ12, STAG1, NOTCH2, KRAS, DHX30, CTLA4, IL7R, GATA3, SERPINE1, MYD88, DROSHA, PIGA, FBXW7, MEF2B, TNFRSF14, RB1, NTRK3, SOD2, CDA, KDM5C, CYP2C8, BCL2, ARID2, BRAF, UGT1A8, H1-4, SLC29A1, CHD8, ERG
Column: DataSheet_1.docx-0-ADSL
Caption: We designed a panel of 236 known and potential driver genes for TRS (**Supplementary Table 1**)  Click here for additional data file

Genes (30): DYNC2H1, CYP3A4, SLCO1A2, PIK3CA, ASXL1, CDKN1B, NPM1, GFI1, KDM6A, SETBP1, CTNNB1, STAG2, FCGR3A, SOS1, DIS3, NF1, RHOA, TCF3, CCND1, NUDT15, MLH1, BTK, IMPDH2, USH2A, BCL6, CPA2, RRM1, TP53, HLA-DRB1, ETNK1
Column: DataSheet_1.docx-0-AKT2
Caption: We designed a panel of 236 known and potential driver genes for TRS (**Supplementary Table 1**)  Click here for additional data file

Genes (31): STAT3, DKC1, RIT1, CUX1, NF2, MPL, ETV6, PAX5, PRPF8, RRM2, ASXL2, CYP3A5, CACNA1E, CREBBP, TPMT, SETD2, FGFR1, SLCO1B1, CCND3, IRF4, ID3, GNA13, PIK3R1, SOX11, MACF1, EGR2, BCOR, KDM6B, NR3C1, USP7, CDKN2A
Column: DataSheet_1.docx-0-AKT3
Caption: We designed a panel of 236 known and potential driver genes for TRS (**Supplementary Table 1**)  Click here for additional data file

Genes (5): CSF3R, EPPK1, NRAS, KMT2A, PCLO
Column: DataSheet_1.docx-1-Variables
Caption: We designed a panel of 236 known and potential driver genes for TRS (**Supplementary Table 1**)  Click here for additional data file

Paper: PMC8415912
